Gene lists read by software from the paper's tables and supplementary files (Rummagene). Names were converted to human gene symbols, whatever the organism studied; row order is not kept.

Genes (79): ENG HIF1A SULF2 ADAM9 HS2ST1 THRB MGP ANGPT2 FGFR1 GPR55 ACAN HS3ST5 CRTAP ADAMTS3 AQP1 SMAD1 POSTN ANGPT4 FZD7 COL5A1 EDNRA WNT3 COL5A3 ADAMTS9 HAPLN4 EREG FBN2 COL3A1 CSGALNACT1 TIMP2 FZD1 MMP9 COL1A1 ESR1 SHH DAG1 RUNX2 BMP7 COL6A1 IL23A VEGFA CSGALNACT2 CHSY1 NPR3 EDN1 IGF1 COL1A2 TNR COL6A2 BMP10 ECSCR RARG TNFAIP3 KAT6A MMP2 THBS1 ANGPTL3 OGN VCAN FGFR2 EGFR GDF5 DCN IL21 ANGPT1 IGFBP5 BMPR2 VDR BMPR1A TNC MMP13 IL6ST SFRP2 LOX GHR IGFBP3 OSTF1 MATN2 FGF4
Column: bonejointres-05-106.nxml--Gen_ID
Caption: weeks compared with those from spacers that had a duration of < 12 weeks (**Table III**)  Major bone-, cartilage- and vascular-related gene expression findings in human biomembrane specimens with longer spacer duration (> 12 weeks) versus those with shorter durationFZD1FZD7IGF1MYST3Notch2SFRP2WNT3BMP7FGFR1FGFR2FGF4SHHADAM9ADAMTS3BMPR1ABMPR2CRTAPCSGALNACT1CSGALNACT2CHSY1COL1A1COL1A2COL3A1COL5A1COL5A3COL6A1COL6A2DCNDAG1GHRHS2ST1HIF1AIGFBP3IGFBP5IL6STMATN2MGPMMP2MMP9MMP13OGNOSTF1POSTNRUNX2SMAD1SULF2TNCTHRBTIMP2TGF-β3TNFAIP3VCANVDRADAMTS9ACANBMP10EGFRESR1FBN2GDF5GPR55HS3ST5HAPLN4IL21IL23ANPR3RARGTNRTHBS1ANGPT1ANGPT2AQP1LOXEDN1ECSCREDNRAVEGFAANGPTL3ANGPT4ENGEREG–

Paper: PMC5009235
